Paper: PMC9789969
Source: Rummagene, which extracts columns of genes from supplementary tables. Genes are given as human symbols even where the study used another organism, and not in the table's order.

Column: 41598_2022_Article_26995.nxml--Gene_symbol
Caption: AdipoQ-LPL mice have improved glucose tolerance; however, the mechanism(s) are not completely identified**3**  Genes in the pancreatic β-cell gene setSYT13MAFBINSM1INSPCSK1NKX6-1DCXCHGANEUROD1SLC2A2SCGNSSTG6PC2FOXA2AKT3GCKDPP4PCSK2PAX4ISL1GCGABCC8PAX6NKX2-2IAPPPAK3VDRNEUROG3SPCS1LMO2STXBP1PKLRSRP9SRPRB
Genes (34): SPCS1, GCK, IAPP, NEUROG3, NKX2-2, SCGN, PAX4, FOXA2, SRP9, SRPRB, ISL1, INS, LMO2, PAX6, VDR, NEUROD1, AKT3, PAK3, PCSK2, SYT13, INSM1, ABCC8, PKLR, SST, DPP4, MAFB, PCSK1, CHGA, GCG, DCX, G6PC2, NKX6-1, SLC2A2, STXBP1
